Source: Rummagene, which extracts columns of genes from supplementary tables. Genes are given as human symbols even where the study used another organism, and not in the table's order.

Genes (79): B2M BST2 CASP1 CCL20 CCL23 CCL3 CCL3L1 CCL4 CCL5 CCL8 CD74 CIITA CX3CL1 CXCL10 CXCL11 CXCL13 CXCL5 CXCL6 CXCL9 DAPK1 EVL GBP1 GBP2 GBP3 GBP4 GBP5 GBP7 GPR15LG HLA-A HLA-B HLA-C HLA-DPA1 HLA-DPB1 HLA-DQA2 HLA-DQB1 HLA-DQB2 HLA-DRA HLA-DRB5 HLA-F IFI27 IFI30 IFI35 IFI6 IFIT1 IFIT2 IFIT3 IFITM1 IFITM3 IFNAR2 IFNG IL12RB1 IRF1 IRF9 ISG15 MX1 NOS2 NR1H3 PARP14 PARP9 PSMB10 PSMB9 PSME2 RSAD2 SHFL SIRPA SOCS1 STAT1 STAT2 TAP1 TAP2 TLR2 TRIM21 TRIM22 TRIM31 UBD XAF1 XCL1 XCL2 ZBP1
Column: 41591_2022_2181_MOESM5_ESM.xlsx-ISG_signature-HLA-DRB1; 41591_2022_2181_MOESM6_ESM.xlsx-ISG-HLA-DRB1
Caption: STAT1, IRF1, IFITM1, IFITM3, BST2 and TRIM31, antigen processing and presentation (for example, B2M, CD7**4**)  ISG and MAPK gene list used for the ISG and MAPK scores calculation

Genes (49): B2M BST2 BTN3A2 CD74 CTSS CXCL10 CXCL11 EIF1AY EPSTI1 GABRP GBP1 GBP4 HLA-A HLA-B HLA-C HLA-DMA HLA-DMB HLA-DPA1 HLA-DPB1 HLA-DQA1 HLA-DQB1 HLA-DRA HLA-DRB1 HLA-DRB5 HLA-E HLA-F IDO1 IFI27 IFITM3 IRF1 LAP3 LGALS9 MIA NEXN PARP14 PLAAT4 PSMB10 PSMB8 PSMB9 PSME1 PSME2 S100A13 SERPING1 STAT1 TAP1 TAP2 UBD UBE2L6 WARS1
Column: 41591_2022_2181_MOESM5_ESM.xlsx-pEpiTd19_score-pEpiTd19_MHCII_ISGs_Top_50_genes_of_pEpiTd19
Caption: STAT1, IRF1, IFITM1, IFITM3, BST2 and TRIM31, antigen processing and presentation (for example, B2M, CD7**4**)  ISG and MAPK gene list used for the ISG and MAPK scores calculation

Genes (21): ADH4 AGXT AHSG ALB AMBP APOA2 APOH CRP CYP2C8 CYP2E1 FGA FGB FGG FGL1 GC HP HRG MAT1A ORM1 RBP4 TF
Column: 41591_2022_2181_MOESM6_ESM.xlsx-Liver_signature_genes-HPX
Caption: Bulk RNA sequencing data in 71 patients (including 4**5**)  RNAseq gene signatures from BRAF/MEK/EGFRi trial

Genes (11): CD2 CD247 CD3D CD3E CD8A CD8B CXCR6 GZMK PYHIN1 SH2D1A TRAT1
Column: 41591_2022_2181_MOESM6_ESM.xlsx-T_cell-CD3G
Caption: Bulk RNA sequencing data in 71 patients (including 4**5**)  RNAseq gene signatures from BRAF/MEK/EGFRi trial

Genes (5): CCL5 FASLG GZMA GZMH NKG7
Column: 41591_2022_2181_MOESM6_ESM.xlsx-Cytotoxic_Tcell-PRF1
Caption: Bulk RNA sequencing data in 71 patients (including 4**5**)  RNAseq gene signatures from BRAF/MEK/EGFRi trial

Genes (80): B2M BST2 CASP1 CCL20 CCL23 CCL3 CCL3L1 CCL4 CCL5 CCL8 CD74 CIITA CX3CL1 CXCL10 CXCL11 CXCL13 CXCL5 CXCL6 CXCL9 DAPK1 EVL GBP1 GBP2 GBP3 GBP4 GBP5 GBP7 GPR15LG HLA-A HLA-B HLA-C HLA-DPA1 HLA-DPB1 HLA-DQA2 HLA-DQB1 HLA-DQB2 HLA-DRA HLA-DRB1 HLA-DRB5 HLA-F IFI27 IFI30 IFI35 IFI6 IFIT1 IFIT2 IFIT3 IFITM1 IFITM3 IFNAR2 IFNG IL12RB1 IRF1 IRF9 ISG15 MX1 NOS2 NR1H3 PARP14 PARP9 PSMB10 PSMB9 PSME2 RSAD2 SHFL SIRPA SOCS1 STAT1 STAT2 TAP1 TAP2 TLR2 TRIM21 TRIM22 TRIM31 UBD XAF1 XCL1 XCL2 ZBP1
Column: 41591_2022_2181_MOESM6_ESM.xlsx-GO_term-HLA-DRB1
Caption: Bulk RNA sequencing data in 71 patients (including 4**5**)  RNAseq gene signatures from BRAF/MEK/EGFRi trial

Genes (5): CD8A CD8B GZMA GZMB PRF1
Column: 41591_2022_2181_MOESM6_ESM.xlsx-RC_Tcell-CD4
Caption: Bulk RNA sequencing data in 71 patients (including 4**5**)  RNAseq gene signatures from BRAF/MEK/EGFRi trial

Genes (9): ADORA2A CTLA4 HAVCR2 LAG3 PDCD1 PDCD1LG2 PROS1 TDO2 TIGIT
Column: 41591_2022_2181_MOESM6_ESM.xlsx-RC_checkpoints-CD274
Caption: Bulk RNA sequencing data in 71 patients (including 4**5**)  RNAseq gene signatures from BRAF/MEK/EGFRi trial

Genes (5): IFI44 IFI44L IFIT2 IFIT3 TLR3
Column: 41591_2022_2181_MOESM6_ESM.xlsx-RC_innate-IFIT1
Caption: Bulk RNA sequencing data in 71 patients (including 4**5**)  RNAseq gene signatures from BRAF/MEK/EGFRi trial

Genes (71): ANPEP APOA1 APOD B2M BIRC3 BST2 C3 CA1 CCL20 CD74 CEACAM7 CFB COXFA4L3 CXCL1 CXCL10 CXCL11 CXCL3 CXCL9 CYP2W1 DPEP1 FABP1 FCGRT FOLR1 HLA-A HLA-B HLA-C HLA-DPA1 HLA-DRA HLA-DRB1 HLA-DRB5 HLA-E HLA-F HMGN3 IDO1 IFITM1 IFITM3 IL32 IRF1 LCN2 LGALS2 LYPD2 MSLN MUC3A PDZK1IP1 PI3 PIGR PLAAT4 PRAP1 PSMB10 PSMB9 PSME2 RARRES1 RNF213 SAA1 SAA2 SELENBP1 SELENOP SI SLC40A1 SLPI SPINK1 SPINK4 STAT1 TAP1 TNFSF10 TRIM31 TSPAN8 UBE2L6 UPK3B VNN1 WARS1
Column: 41591_2022_2181_MOESM4_ESM.xlsx-INPUT_RESPONDER_ORDERED_DEGS-gene
Caption: 6 months, including genes involved in interferon (IFN) response (for example, STAT1, IRF1, IFITM1, IFITM**3**)  Gene set enrichment analysis using Gprofiler

Genes (29): ALDH1B1 ASCL2 CLDN15 DEFA5 DEFA6 DMBT1 ELAPOR1 GPR160 HLA-B HLA-DRA IFI30 MT1E MT1F MT1G MT2A MUC2 PSMB9 RARRES1 REG1A REG1B RGMB RPL17 RPL39L RPS26 RPS4Y1 SLC12A2 TMEM176A TMEM176B ZFP36L2
Column: 41591_2022_2181_MOESM4_ESM.xlsx-INPUT_NONRESPONDER_ORDERED_DEGS-gene
Caption: 6 months, including genes involved in interferon (IFN) response (for example, STAT1, IRF1, IFITM1, IFITM**3**)  Gene set enrichment analysis using Gprofiler

Paper: PMC9941044
